Source: Rummagene, which extracts columns of genes from supplementary tables. Genes are given as human symbols even where the study used another organism, and not in the table's order.

Genes (18): HGS, NSF, EZR, RAB4B, RAB11FIP5, WAS, ACTR3, COPA, RAC1, SYT1, VPS4A, CAV1, ACTR2, ARPC3, RAB5B, ARPC4, RAB5A, RAB11B
Column: TEMI_A_1757388_SM0387.docx-0-Genes
Caption: Supplemental Material  Click here for additional data file

Paper: PMC7473060
